Source: Rummagene, which extracts columns of genes from supplementary tables. Genes are given as human symbols even where the study used another organism, and not in the table's order.

Genes (10): ANKH, ATP6V1B2, CERT1, CHD7, PGAP3, PROKR2, PTPN11, SMARCA4, SOX11, TAF6
Column: MGG3-11-e2160.pdf-0-Gene

Paper: PMC10364928
